Paper: PMC11258380
Gene lists read by software from the paper's tables and supplementary files (Rummagene). Names were converted to human gene symbols, whatever the organism studied; row order is not kept.

Column: mmc1.docx-0-Symbol
Genes (41): CA12, MAPK10, KIF11, AKR1B1, TTR, MMP3, METAP1, MTAP, ESR2, BMP2, MAPKAPK2, PPIA, DDX6, ALB, GSTP1, THRB, SRC, KDR, CFB, MAPK8, TREM1, MAOB, CDK2, EPHB4, CASP7, HSD17B11, CHEK1, BCHE, NPR3, ANXA5, AMY1A, STS, CCNA2, MAPK1, PIM1, CASP3, AKR1C2, NUDT9, PDE4B, HCK, EGFR

Column: mmc1.docx-0-Symbol_1
Genes (41): ITGAL, IGF1R, PAH, PYGL, MMP8, NOS3, CTSK, LCK, MTHFD1, PDPK1, ISG20, TNNC1, ANG, SULT2A1, SYK, AMD1, REN, MAPK14, HSP90AA1, MMP13, F10, PDE5A, PPP5C, PPARG, PDE4D, ESR1, GC, BACE1, DHODH, PARP1, FABP5, NR1H2, HSPA8, DAPK1, GSR, TYMS, AHCY, RORA, SHBG, FKBP1A, NQO2

Column: mmc1.docx-0-Symbol_2
Genes (39): THRA, FABP6, FABP3, PCK1, TYMP, BAG1, ADK, AKR1C1, PPARA, IGF1, SOD2, IL2, FABP4, ABO, PTPN1, MDM2, EPHX2, CALM1, MMP7, C1R, VEGFA, NQO1, DPP4, DUSP6, NR1H4, STAT3, TTPA, NR1I3, BRAF, NPPA, RBP4, PIK3CG, METAP2, MAP2K1, F7, ADH1C, SEC14L2, WAS, MET

Column: mmc1.docx-1-Symbol
Genes (9): MAPK1, SRC, CASP3, HSP90AA1, EGFR, ESR1, ALB, IGF1, MAPK8

Column: mmc1.docx-2-Symbol
Genes (19): DPP4, MAPK10, MAPK1, MMP8, MMP13, ALB, CFB, DAPK1, PYGL, METAP1, MAPK8, NUDT9, ADK, NPR3, PDE5A, NPPA, CALM1, PAH, HSPA8
